Paper: PMC11484883 (part 2 of 2)
Gene lists read by software from the paper's tables and supplementary files (Rummagene). Names were converted to human gene symbols, whatever the organism studied; row order is not kept.

Column: 41598_2024_75517_MOESM6_ESM.xlsx-Sheet1-A_B
Genes (1700): FGF22, CLDN1, LMNA, SDCCAG8, MESP1, UMOD, SIAH1, EPB41L5, ASTN1, MYPN, OTX2, KIRREL3, EPHA6, LPXN, KLF4, SH3RF1, SHH, CCN1, DMTN, F2RL1, RHO, STX4, TBC1D24, PPIA, DAPK2, SIX4, GREM1, L1CAM, PIK3CA, STARD13, HSPA5, EPHB3, FGR, SDC4, ARPIN, LRTM1, SULF1, OSGIN1, AIMP1, TTBK2, IQCF1, CXCR4, POU3F2, DAAM2, RACK1, DRAXIN, MYSM1, SYNJ2BP, MAPK3, ACKR4, CD151, CD47, SOD2, RET, TTLL6, TRIO, GCNT1, ATP5F1A, FUT8, LRP12, BIN3, PRSS56, MACF1, NIPBL, SPI1, PDGFB, FMNL1, BMP4, TSC2, NOTCH2, JCAD, PTAFR, PROX1, MARK1, SOX17, AKT1, CD9, KRT16, BBS2, SDC3, GPR18, LYST, PTPRB, CCK, PLXNB3, ADGRG1, KIF14, PLPP3, EFS, EGF, SERPINE2, DNAAF4, TIE1, DDT, NDEL1, ACVR1, ADIPOQ, FEZ1, EPPK1, PCM1, FOXJ1, STAT5A, SERPINB3, APOE, RHOD, MYO1G, IL33, EPHA5, ARID5B, ENPP2, DBH, ADAM15, POMGNT2, PXN, TNXB, GRM5, HACE1, TNR, PLXNA2, SLC9A1, TBX5, WNK1, TRIB1, ITGA11, ENAH, CXCL11, LGI1, LYPLA2, MEF2C, EMILIN1, ZEB2, MAPK15, SORL1, RGN, CGA, BRAF, RIN2, PEX13, NRP1, SAP30L, LRP5, KIAA0319L, MISP, KIAA0319, LAMA1, RALBP1, STAP1, PTPN11, TRADD, PTPRM, ALCAM, GLI2, CAP1, MAPK14, EOMES, MTOR, PEX5, DEFB103A, FGF18, SSTR4, LPAR1, RHBDF1, PIK3C2G, SH3BP1, SEMG1, PLA2G6, CXCL6, TIMP1, PRKCE, PLXNB1, DSCAML1, POU3F3, P2RY12, EDNRA, SINHCAF, VANGL2, VEGFA, GAB1, ARHGAP24, AP1AR, GDF6, PGAM4, CMTM7, P2RX4, CXCR3, PLXNA4, ARRDC3, ATP1A2, NANOS1, PPM1F, JAM2, SH3KBP1, FMNL2, SEMA3E, SYK, S100P, PDGFC, FMN2, NRXN1, WASL, BMERB1, MAP2K2, PTPN23, EDN3, FEZ2, SGK1, DRGX, MCOLN2, PTP4A3, PRKCD, NDNF, SMO, CFAP45, CIB1, PHLDA2, LMO4, RIPK3, ARHGAP35, PITX2, CCL3, TNFAIP1, KANK1, PLAT, DUSP22, PRKD1, USP45, XCL1, ARID4B, IGSF10, ING1, GPC1, FOXO3, LRTM2, NET1, DOCK2, PLGRKT, IL17RA, TIAM1, CCL23, CCL26, ANXA3, DEFA1, GCSAM, MMP28, BARHL2, ENG, PIK3CG, OSBPL8, TNFSF11, GNA13, TACR3, ZP3, GCSAML, CCDC88A, SEMA4B, KRIT1, CCBE1, IP6K3, CCL11, PDGFRB, FGF20, BMPER, GP2, ELP6, SELL, IL6R, KIT, CLASP1, FGF7, CCN2, CTNNA2, SHROOM2, AAMP, CDK5, CER1, PLP2, CX3CL1, SATB2, S100A12, EPHB4, RHOG, DEPDC1B, TAOK2, PRPF40A, ITGB8, RADIL, TMSB15B, NR4A3, SERPINF1, PLA2G7, NRXN3, ARHGAP4, IL17A, PLXND1, HRAS, EFNA1, OGT, SLC25A46, SCN1B, ADGRE2, NBL1, CAV1, SEMA6B, IFNG, CXCR1, PLXNC1, AKAP12, VSTM4, CCL3L3, BOC, APOA1, CDC42BPA, SGK3, STRIP2, GPM6A, RARRES2, MAPK1, GLIPR2, TERT, XBP1, USP9Y, CD177, YTHDF1, ANGPT2, NDRG4, NRP2, SERPINE1, GOLPH3, HDAC2, CRKL, S100A11, ACTN4, FLRT2, TP53INP1, LCK, ADA, DEFB103B, FGF21, FBXO7, UNC5C, LBP, PRDM14, BAX, DDRGK1, DLX5, NIBAN2, PDILT, RCAN1, EPHA1, ANGPT1, CXCL9, PLXNB2, POU4F1, SACK1H, CYFIP1, PAFAH1B1, MST1R, RIN3, ANG, OVOL2, FGFR4, CDH2, NKD1, LAMA3, ADIPOR1, KIF5B, NKX6-1, CATSPER1, SP1, RAF1, UNC5A, GLI3, CLASP2, ACTA2, GPR15LG, EPHA3, ZRANB1, CD200, CD40, TPBG, NR4A1, EPHB6, MBOAT7, AZU1, CUL3, TMSB15C, CCL14, ANOS1, SEMA6D, CLN3, PEAK1, BMP5, PBXIP1, CALCA, LRG1, SPAG9, ARHGEF16, NCK1, ATP5F1B, HAND2, ARHGEF40, SEMA5A, PDE4B, MCC, PRKCQ, TMEFF2, MAP4K4, IGF1, GPI, FADD, PIK3C2A, ING2, LAMB1, IL10, YTHDF3, HRH1, PPP3CA, CNTN1, ABCC1, NFIB, NUMB, TNF, MTA2, SOX18, DUOX1, PKN1, BBS1, SCYL3, SPOCK1, CCRL2, PRICKLE1, CEMIP, PLEKHO1, C5AR2, ERBB2, CXCR5, EPHA2, MGAT3, HMCN2, FOXN1, AQP1, MERTK, CX3CR1, HSPB1, NDE1, CRTAM, SOS1, SLC26A5, ZNF580, GIPC1, CD2AP, RHOC, XCR1, PDPN, LHX1, GNRH1, UNC5D, PRKCA, ITGB1BP1, CDC42BPB, PHACTR4, ABL2, TAC4, OPHN1, ROBO4, IL27RA, BSG, OXSR1, PTGDR2, TLR4, LAMTOR2, SRCIN1, NEXN, TTC8, ATOH1, SRGAP2C, PSEN1, PTPRG, CHRM4, CD44, FEZF1, MMP2, VTN, WNT5A, DPYSL3, EPX, LSP1, PHOX2B, RREB1, SCG2, AMOTL1, CAMK2A, ADAMTS1, CCR1, BRAT1, BMPR1B, EGR2, JPH3, DCHS1, ANLN, CYSLTR1, GRIN2C, ZMIZ1, BDNF, PTPRU, SWAP70, HDAC9, SNAI2, PTK7, TNFRSF11A, DNER, CCL18, FOXP1, LDB2, FAT1, AGO2, BRMS1, ATP7A, CNTN2, PTGS2, PLAUR, MYOT, BCR, VIL1, PRKCZ, VCAM1, PRAG1, S100A2, NDN, FOXB1, APPL1, NHERF1, CD81, SEMA3F, PIK3R1, KIF5A, ANXA1, CXCL16, FERMT2, FGFR1, CNTN5, ADAMTS9, SCARB1, SEMA3B, DNAJA4, MIEN1, RCC2, TAFA5, CRB2, ARSB, GHRL, GPSM3, CELSR1, LOX, SPINT2, FLRT3, SHTN1, FPR3, MACIR, CYRIB, SAP30, CCR4, RHOF, MMRN2, EPHA10, PLA2G10, TNC, FGF8, ICAM1, ARHGEF7, NTRK3, FLNA, SLK, SPRY2, RIC8A, FSCN1, KIF2A, SLAMF1, CXCL8, DOCK4, CITED2, HTR6, FPR1, NHLH2, HDAC7, FAT3, CCR2, TMIGD1, SERPIND1, MPP1, SMURF2, AMOT, TESK1, OLIG3, CLXN, EFNA2, SOX14, AUTS2, NODAL, TLX3, ONECUT2, CNR2, EFNA4, PTPRF, DEFB130A, TACR2, MITF, F3, GATA2, HDAC6, MAP1B, AJUBA, EFHC1, KIF5C, S1PR1, TUBA1A, NECTIN1, FLT4, PLEC, MCTP1, CCL16, LRP1, APELA, WNT4, AKIRIN1, DIXDC1, CDK6, CDKL5, HTR2B, AGT, MYO1C, GNA12, FGF5, IRAK4, PLCG1, USP17L2, NINJ1, FUT1, FGF23, TCAF1, DCC, C3AR1, ACAP3, PYCARD, ADORA1, CXCL2, ATM, GPNMB, PTCH1, SRPX2, ABHD6, SDC1, CARMIL1, RRAS2, STK39, EFNA5, WNT5B, CCL28, C1QBP, VAV3, BCL11B, CTSG, GDNF, TMEM201, SEMA3A, IGFBP6, BST1, CDH13, CCDC125, CSF2, LAMA4, ASCL1, ADARB1, LEP, ADORA2A, SLC8B1, FEZF2, RAP2A, MNMIP1, APOD, DDIT4, GCNT2, NGFR, HCK, CRK, CCL15, LDB1, HOXA7, CEP85L, HSD3B7, LHX4, FAM107A, TACSTD2, SETD2, MKKS, WASF2, PTPRR, KIF9, WAS, PIN1, MSMP, SEMA6C, ZNF304, DUSP3, ROR2, LYN, MAP2K1, BST2, EDN2, SPEF1, PTN, ISL1, ARL13B, CD34, SDCBP, MEOX2, DEFB1, FER, PARD6B, TRIM55, IGFBP5, FGF4, ZMYND8, NOSTRIN, VEGFB, NEO1, CCR8, GBF1, PDCD10, MMP9, CORO1C, MCAM, CCAR1, WDR1, INSM1, ERBB4, RAB13, TMSB10, PLCB1, CTNNA3, FERMT1, RTN4, DOCK1, KALRN, DUSP10, MYOC, GDF7, FOXD1, ILK, PTPRJ, B3GNT2, NTNG2, SH3RF2, RIGI, ULK4, JAM3, RAP2B, CENPV, SPARC, GDF2, LRRC15, PRSS3, RNF20, PDLIM1, LGALS3, DISC1, MAZ, PECAM1, COLEC10, SAA1, DPEP1, ITGA1, EMX2, CCL13, ITGA9, SMAD4, LIMD1, HDAC1, P2RY6, SLC8A1, CCN3, ABI2, SUDS3, NF1, FOXG1, ARTN, PDGFD, TWIST1, AMOTL2, CLIC4, UNK, FSHB, SAP130, CAMSAP3, DPP4, PDPK1, RAB25, EP300, WNT7A, DEFB130B, MYLK, CXCL10, CYP1B1, RHOA, CNTN4, JAK2, RAC1, ITGB3, IQSEC1, WASHC1, XG, SMPD3, C1QTNF8, TNFSF18, ITGB5, DOCK10, CCL7, PRTN3, YES1, SOX9, WNT3A, MYH9, ABI3, KNSTRN, ASTN2, EDN1, PRKG1, MYD88, SEMA4G, SCAI, RIPOR2, KLRC4-KLRK1, SPRED1, PTGER4, PTPRT, CASS4, HYAL1, PDGFA, BCAS3, DEFB104A, HMGB2, ACTG1, CD200R1, LYVE1, GRB7, P2RY1, EPHA7, CDK1, FAP, VASH1, FGF1, ADAM17, ITGA2, CXCL5, CHRD, TMEM102, ARK2C, TEK, CCL4L1, RYK, INSR, STK26, CAMK2B, CSNK2B, EVL, ADORA3, ITGBL1, MMP7, GPC3, APC2, HRG, SELE, TF, SEMA3D, SRF, SFRP1, LAMC1, DDIT3, TUBB3, APC, PTK2, KIAA1755, HDAC5, HGF, ATOH8, ANXA6, ANO6, IL4, IL12B, KITLG, PATZ1, PARP9, PTPRO, SMIM22, S100A8, TPPP2, PDCD6, IGSF9, SUN2, HMOX1, PIK3CD, HEXB, B4GAT1, BMP7, SDC2, SIRT1, ST6GAL1, GSK3A, CSF3R, ITGAX, ITGAV, AFDN, FLT1, NUP85, COL1A1, SEMA4F, ANGPT4, MYOCD, F2R, GFRA1, CDH5, SPDL1, IFITM1, GJA1, BMPR1A, IL16, GPC4, CTSH, ABHD2, PLCG2, CD274, AVL9, MRTFA, HBEGF, FAM110C, RHOH, BTG1, DAB2, PPARG, RUFY3, MOSPD2, TRIM46, OPN4, ANKS1A, FGF3, IL24, LHX3, PRCP, ASPM, WDR47, NCKAP1L, DAB1, KLF7, MAPRE2, ELP3, FYN, TNFAIP6, RPS6KA5, ARRB2, PODN, TGFBR3, TET1, ALOX15B, PTK6, HSP90AA1, EMP2, SPHK1, PHLDB2, SELPLG, SP100, FUT4, TRIP6, ECE1, LCP1, MSX2, S1PR2, CREB3, PFN1, AGTR2, ACKR3, CCL22, TGFB2, PTK2B, B4GALT1, NTN4, C5AR1, CHST4, TACR1, AIF1, MECP2, FBLN1, PLXNA3, PLK2, KCTD13, FLCN, SBDS, SYNE2, ARHGDIB, CMTM2, GLUL, SLIT3, SMOC2, DAB2IP, FBXO31, ACVRL1, IL1R1, PLXNA1, STK24, MACO1, IL1B, OR10J5, EPHB2, ARHGEF5, CTTN, CALR, FUZ, CRPPA, DOCK7, MEGF8, GATA3, CCDC25, LGMN, PPP1R9B, HCRTR2, DRD1, SEMA5B, BBS4, SEMA7A, HYAL2, JUN, TBXA2R, ECSCR, CDH4, CXCL17, SELP, ELP5, MTUS1, ATP2B4, GPER1, PLEKHG4B, CEACAM6, TNFSF12, ATP8A1, TREM1, WDR62, OR1D2, CD99L2, SEPTIN14, TCAF2, RHOB, ADGRA2, PAXIP1, NCAM1, MAGI2, TGFBR1, TUBGCP2, NTNG1, MYADM, CCL20, IL17RC, TBX21, EPB41L4B, SVBP, KRT5, SEPTIN4, PLP1, ALKBH1, VEGFC, CXCL13, NKX2-1, NUS1, KIF20B, TNN, LGR6, ZNF609, PKN2, ACVR1C, UNC5B, RHOJ, SPNS2, TGFBR2, RAPGEF2, SYDE2, NOD2, FRMD5, NKX2-3, SIX2, VSIR, LAMC2, DRD2, CTNNA1, FOXC2, CCL27, ABCC8, ZNF703, THY1, LAMA5, FFAR2, CHGA, FGF13, CEACAM1, FAM89B, FBXW7, MSN, INPP5F, GFUS, CLN6, FOSL1, CORO6, DNAI3, FUT7, FGF17, ROCK1, PFN2, TNS1, AGTR1, NFE2L2, RDX, PAX6, SOX8, COL3A1, PRKD2, GPR173, ATN1, RNF41, LRIG2, SCRIB, STK10, PADI2, RERE, PIK3C2B, SEMA4C, FGF10, PPIB, HTR1D, DACH1, MEAK7, CTHRC1, MAPRE1, SIX1, SPATA13, MIA3, CRIPTO, ETS1, SUCNR1, CARMIL2, SRGAP3, BEX4, NRG3, TRPM4, KDR, ITGB7, HOXA2, TYMP, EPS8, PODXL, SNAI1, MMP12, TBX1, SMAD3, GBA1, ELANE, CD300A, WNT11, JAG1, GPX1, CCL5, EMB, FOXO4, GNAI2, SACK1D, CORO1B, CFAP69, WWC1, GHSR, SSX2IP, NOX1, PLAU, CCR6, CD24, GPC5, MADCAM1, PRKCI, DEFB124, NEFL, PIKFYVE, CLDN4, SPOCK3, CMTM3, LAMB2, CH25H, F11R, FUT9, FOLR1, HOXA5, TMSB4Y, CD74, FUT3, PALLD, SLURP1, NTN3, LHX2, HIF1A, GBX1, JAML, IGFBP3, PAK3, POPDC1, LIMA1, RELN, NOS3, EFNB2, CDH11, LGALS9, INSL3, ADAMTS12, PAK1, PKN3, CNTN6, NRG1, PTPRC, ATOH7, TYRO3, ASAP3, CNN2, IL6, CYP7B1, DLG5, OR51E2, PREX1, CYFIP2, WWC2, CBLL1, IL23A, MINK1, NTRK2, SOX1, KLRK1, MDK, CERS2, APOH, EDNRB, EXT1, LIMCH1, CCR3, PGRMC1, PEX7, ALOX5, LHX9, C5, DOCK8, ECM1, FES, MEGF10, TBX20, FOXE1, SRGAP1, WNT3, PROK2, TBR1, ARPC5, CD99, GPC6, CMKLR1, NRTN, CCDC141, TBCCD1, FGFBP1, FZD4, CCR5, EVX1, BIN2, PPARD, CAMK1D, PLEKHG3, ITGA5, SMAD7, XCL2, ISL2, FGF19, CPNE3, AIRE, LRP8, RPL13A, CASR, CHRM1, NARS1, FN1, CSF1R, DUSP1, SELENOK, CXCL1, PF4V1, SGPL1, SPN, SFRP2, CSPG4, LRRK2, TOP2B, EMC10, RPS6KB1, ARPC5L, MSTN, TPM1, RAC3, NF2, DCN, EGFR, FBXO5, PIP5KL1, PODXL2, SLIT2, PIP5K1C, CARMIL3, AKT3, MAP2K5, ROBO2, STC1, CCR9, POU4F3, JUP, ACVR1B, CCL17, PTEN, ARID2, CELSR2, FCER1G, DDR2, F10, TNFRSF18, FAT2, MCU, PARVA, CLDN19, RIPOR1, DUOXA2, CMTM5, COL5A1, CLDN5, PIK3R3, VEGFD, CCL2, CCL4, NLRP12, ARHGEF39, ADD2, USP33, IQGAP1, ROBO3, ADGRL3, CORO1A, SASH1, BCAR1, SEMA3C, NFATC2, ADAM10, RRAS, F7, CCL24, TSPO, PTPRK, WDPCP, ZFAND5, HMGB1, NAV1, CCL19, CAPN7, FGF2, NEDD9, SFTPD, TEX101, GPR15, CCL25, NTRK1, FZD3, CORO7, BCL2, RBBP4, LECT2, EPHB1, CARD10, RAB1A, USP14, PRSS37, VAX1, SLC12A2, SEMA3G, EMILIN2, CD63, HES1, CCL3L1, MAP2K3, FGF6, SEMA4A, ITGA4, ITGA7, FGF9, ELMO2, CXCR2, RAB11A, GADD45A, PLA2G1B, SEMA6A, STX3, TREM2, CLDN7, STON1, TMEM18, CCKAR, NSMF, PLEKHG5, SIN3B, PROP1, ARHGEF2, DEFB114, NEXMIF, GBX2, MIF, DNM1L, ZNF268, IRS2, SIX3, SEMA4D, STAT5B, CFAP206, CTNNB1, WWC3, TRIM32, NFASC, PLAA, MET, YWHAE, NPPC, MAP3K3, RABGEF1, RNASE10, TRPM2, FERMT3, GPC2, CCN4, ONECUT1, ETV1, MICOS10-NBL1, STK4, PDGFRA, PML, GAP43, NR4A2, CCL8, DEFB110, MARVELD3, NCKAP1, LRCH1, ITGB1, SUN1, GRIN2A, ASB2, GAS2L2, OGDH, TJP1, ZC3H12A, PAK5, CD300H, IL34, TMSB4X, PHACTR1, PLEKHG4, USP9X, SYDE1, CMTM8, NTN1, ACE, BAG4, TAFA4, BMP2, TWIST2, ITGB4, NR2E1, RBBP7, LEF1, MYCBP2, EFNB3, CORT, SRP54, CLDN3, PHB2, GPR183, MARK2, PTPN2, MYO18A, GRN, HAS2, VCL, EFNB1, ADRA2A, RAC2, DPYSL5, DLL4, DCDC2, NOTCH1, ITGA6, EPHA8, SLIT1, RAP2C, AGER, S100A7, LTB4R2, ID1, DGKZ, DIAPH1, TNFSF14, S100A14, BARHL1, PLD1, ARF4, FMNL3, RGCC, CDK5R2, DCLK1, KANK2, VAV2, GTPBP4, ADTRP, PLVAP, PGF, EGR3, IL1A, DRD3, RECK, HOXB9, MIIP, TMIGD3, BMPR2, FPR2, PIP5K1A, TIRAP, SLAMF8, TOR1A, CXCL3, TGFB1, TNFRSF14, DEFB104B, CCL1, NOVA2, SPOCK2, NISCH, NRCAM, PRR5L, CXCL12, KRT2, DMRT1, APPL2, DCX, BDKRB1, BMP10, AXL, PRKX, AKT2, ARX, CXCL14, IL12A, SRGAP2, FSCN3, LAMA2, CDC42, FGF16, THBS1, DDR1, C8orf44-SGK3, POFUT3, NEUROD4, HAS1, NR2F2, UBE2I, DLC1, PAK4, GRB10, ARHGAP18, ZAP70, RNASE2, CMTM1, ATP1B2, EPHA4, PHPT1, RPS19, APCDD1, NTF3, TMSB15A, PLET1, ARHGEF25, CD248, CCR7, GFRA3, SOX10, MGAT5, SST, CAVIN1, CDK5R1, FSCN2, SIRPA, GAS6, NOTCH3, CXADR, CLEC7A, FSTL1, RFFL, CEP43, JAGN1, THBS4, ARF6, SRC, VPS35, ADAM8, CKLF, EFNA3, PSG2, ARID4A, TUBB2B, ANGPTL3, DEFB109B, GP1BA, DSCAM, TRPV4, ENPEP, CFAP20, DEFB4A, CLEC14A, RNASE3, CDH1, FOXC1, ITGA3, DAG1, LDLRAD4, LGALS8, IGF1R, PPP3CB, GPLD1, ADAM9, CHL1, GPR37, NOG, CHST2, GSX2, FOXF1, FBXO45, PIK3CB, INS, CYGB, CYP19A1, DAPK3, RNH1, NAV3, BAMBI, VAV1, ADGRB1, RASGEF1A, ROCK2, EPPIN, DEFA1B, MMP14, S100A9, ITGAL, ABL1, SEMG2, ROBO1, CHN1, RALA, PF4, ITGB6, LHX6, OR10A4, ITGB2, CSF1, APP, SCRT2, SIN3A, SNCA, ADGRG3, CEND1, DOCK5, DVL1, ST3GAL4, CCL21, PPBP, POU4F2, STAT3, OPRK1, SCRT1, APEX1, CCSAP, ARC, LMX1A, CADM4, BRMS1L, MIXL1, LOXL2, VASP, MDGA1, TNFAIP3, DUOX2
